Paper: PMC7897802 (part 1 of 2)
Source: Rummagene, which extracts columns of genes from supplementary tables. Genes are given as human symbols even where the study used another organism, and not in the table's order.

Column: mmc6.xlsx-Table_S5_-_Related_to_Fig_4-Unnamed_9; mmc6.xlsx-Table_S5_-_Related_to_Fig_6_7S-Unnamed_16; mmc3.xlsx-Table_S2-Unnamed_10
Caption: cells, irrespective of CD69 or C-G-C expression, from HIV-positive non-diabetics versus diabetics (Figure 4B; **Table S5**)  Table S5. Differential gene expression of adipose tissue T cell subsets, related to Figures 4, 5, and 6
Genes (667): PTPN2, OASL, IRF8, PLAAT4, MKNK1, GUSB, TC2N, ELMOD1, IRF1, IL10RA, TNFAIP6, TNFRSF9, PTAFR, SAMD3, HLA-A, ETS1, CDH6, F5, CD8B, LAG3, CTLA4, CD44, RPL13, MAPK1, SARAF, CASP10, HMGN1, LBR, CARD16, IL4R, C3, CD40LG, ANXA1, CX3CR1, CEACAM1, CTNNB1, NT5E, OAZ1, CR2, GOLIM4, CASP2, SIRPG, IL21R, TFRC, CD3E, TLR4, IL12RB1, HSH2D, MAP4K1, GALNT1, TMEM200A, STAT1, CLU, PRDM1, CD52, CTSS, HMGB1, CEBPD, TLR7, PPP1CC, MAPK8, KIF2C, ITPRIPL1, TNF, TRAF6, ATXN1, PAM, CR1, MS4A1, NFATC3, MAP3K1, IRF5, STRN, MAP4K2, RASGRP2, LILRB5, SLC7A5, TNFSF8, G6PD, TNFRSF11A, SMAD5, MIER1, PRKCD, SLC2A1, CISH, IL23R, SPRY1, NFKB1, IL15, MAPKAPK5, ANK3, SOX11, MEF2A, MYBL1, FAM3C, ATG10, IL18RAP, TGFB3, JUN, EGR3, USP1, MX1, TGFBR1, STAT5B, CIITA, NR3C1, ATM, IL2RA, ACTB, PYCARD, IL6ST, INPP5F, ITGA6, EDNRB, RND3, NIBAN1, MR1, SELPLG, MAF, MYSM1, SATB1, TNFSF9, ENTPD1, RGS1, LDAF1, ADA, LPXN, IRF2, KIAA1671, DOCK7, CFH, CD244, N4BP2, PHLDA1, RIPK1, WARS1, SPON2, IRF4, TMSB4X, TNFRSF13C, HDAC4, NCAM1, TAPBP, NAB1, CDC42, IL19, BCL6, NR4A3, HSPB1, IGF2R, WDR36, ZNF638, PDCD1LG2, ALOX5, PLCB1, CYBB, LTB4R, IL7R, RHOA, ICAM3, TRAF5, KLRB1, PRF1, CCR5, CD74, LEF1, PRKCB, CXCR3, STX8, LAMP3, IFNG, GBP1, IFNAR1, RUNX1, MME, IKZF1, NCR1, BIRC2, CD3D, IL12RB2, GPR183, PAX5, ITGA4, CFP, TCF7, SCUBE1, MX2, KIT, FKBP5, CMKLR1, MSR1, COX14, AKAP5, ATF2, CYSLTR2, CCR6, PPIA, BCL2, TNFSF15, ROCK2, NFKBIA, CD276, MAP3K7, ZAP70, PSMB9, EGR2, JTB, CHUK, LCK, LAIR1, TRAF3, KLF13, GPI, SORL1, GBP5, VDR, CD34, NFATC1, MAP2K4, TP53INP1, CXCR5, LRP10, PTGS1, LILRA2, NFKB2, NFE2L2, LCP2, PTGFR, ARG2, UQCR11, ELP1, VPS54, ATG5, SELL, BCL3, STING1, MMP3, NCF4, PPM1B, UBE2L3, DUSP6, CD46, HLA-DQA1, TTBK1, ARSK, GZMB, BAX, LARS1, HSPA4, COX6A1, HFE, NAA30, TMEM248, H1-3, FCRL6, C1R, CD27, S1PR1, CCL11, CD47, TGFBR3, ATG7, CD4, CD53, CD96, LILRB1, SNRPD3, RBPJ, CCR7, CD48, GOLT1B, PTGER2, PLXDC1, PBX3, USP10, PFN1, IL17RE, PPP1R12B, HLA-C, GMFG, POLR1B, SLC25A37, FAM107A, CD6, CSGALNACT1, PIGT, SP4, CACNA1A, ARID5B, ATG16L1, PTPRC, KCNQ3, BST2, CCR2, PRKCH, SAMD9L, GBP3, KCNJ2, MYO1B, IFI16, KLF2, RICTOR, STAT2, GUF1, CLEC7A, PDE4D, POLR2A, CDH5, SLAMF6, CD82, GZMK, CCND3, GLRX2, PRKCA, RDH10, SPRY2, CFD, BCAP31, CD81, TYK2, ING3, DAXX, IL2RB, SH2D1A, MAX, SOCS3, PLAC8, OAS2, CCDC141, SLAMF7, RIC3, CUL9, COL5A1, KIN, BIN2, SNRNP27, IFIT1, TAP2, ADGRE5, ITGAE, SUV39H2, IKZF2, SMC5, KLF3, CX3CL1, FCGRT, CD164, SMAD3, ITPR1, GPR155, UGP2, PLOD1, CXCR4, IFNAR2, TGFB1, SLC9A7, S1PR5, KLF4, KMT2A, BTG1, GK, STK38, CDHR1, PECAM1, MAP2K6, IRF3, ELK1, PTK2, CASP8, PIGR, PARP1, NR4A1, KLRD1, NLRP3, PSMB10, CBLB, TNFSF4, EIF4E2, ARL4C, LITAF, TGIF1, EGR1, LYST, MAP3K9, PSMB7, JAK3, SLAMF1, TGFBR2, TBL1XR1, ABL1, CD8A, IFIT2, MSH6, SOCS1, CASP3, TRPS1, ICAM2, TP53, SSRP1, CD99, ARHGAP18, ETV1, ABCF1, KLF6, TNFSF10, IKBKG, SMAD7, RAC1, SRGAP3, CDKN1A, TAP1, ITGA1, ABCB1, ARHGDIB, IFITM1, XBP1, ITGB2, SYK, TNFSF13B, HLA-B, ILF3, FLT1, HIF1A, GZMA, IL1RAP, CD84, KLRC1, CCR4, TNIP3, TIGIT, FCGR3A, CD83, KLRG1, MAPKAPK2, FCAR, SRPX2, CD59, TUBB, ICOSLG, SDC4, HLA-DPA1, IL22RA2, NOTCH2, PTMA, CCNDBP1, CD247, MIF, RIPK2, CD28, PTGER3, CCL5, CDC6, IFIH1, PSMC2, GNB1, TGFBI, FCGR2A, PSMB8, ITGB1, SKA2, ROR1, AICDA, IFIT3, PTPN6, DUSP4, ITGA2B, MYD88, TCF4, SBNO1, FOS, PCNP, TTC28, IL6R, NFKBIZ, BHLHE40, P2RY8, NFATC2, ITGAL, AGER, TRPM2, AFAP1L2, BCL10, CBX3, RAF1, TOX, CXCR2, C1QBP, ITGAX, GAPDH, RESF1, ADRB2, ANP32B, CCR8, CFL1, FBL, BID, IRAK3, IFNGR1, PTPN22, KIR3DL1, PLEK, IDO1, SHC1, GCNT4, H1-4, LILRB3, KLRK1, IKBKB, ZEB1, CD163, ASXL2, DHRS7, CD36, SKI, TBP, FILIP1L, PML, CXCR6, PTGER4, GRB2, ZBTB16, NR4A2, MAFG, GBP2, LDLR, C4B, PSMD7, CREB1, MAP3K5, MEF2D, IL32, IMPDH2, DIO2, GZMH, GNLY, RBM34, CD160, IKBKE, HECTD2, HLA-DPB1, DGKH, LIMK1, RAB27A, POFUT2, LTB, JUND, TMA7, MLLT3, JAG2, ZNF91, FYN, MBP, PABPC1, ITK, GATA3, BTBD9, TENT2, JAZF1, ID2, JAK1, APP, C1orf21, IL2RG, EOMES, EMP3, MBD2, GNAQ, MYC, RAD51D, TTPAL, PDGFA, PDCD2, TAGAP, FAM234B, MCL1, HLA-DQB1, NOTCH1, CCL4, TRABD2A, POU2F2, TNFAIP3, RTRAF, RPS6KA5, TNFRSF1B, GNAS, AHR, CD2, LDLRAP1, AKAP9, CTSC, CASP1, TOP2A, B2M, TNFRSF14, CD5, SIGIRR, DPP4, FN1, UQCR10, GFOD1, NOS2, MKI67, TLR3, EZR, TLR6, LMCD1, COL6A3, B3GAT1, TOLLIP, CRADD, HMGB2, CCL22, ITGA5, ATG12, IL1R1, LCMT2, STAT6, ITGAM, TP53I11, TBC1D4, HLA-DRA, YIPF4, GOLPH3, MEF2C, IRAK4, FGFBP2, CDC50A, STAT3, RAPGEF2, TM9SF3, NDUFA5, MALT1, BCL2L11, MTREX, SMIM14, TBX21, HLA-DRB1, NAMPT, RUNX3, ADAM12, FAS, C1orf162, PAG1, FCRL3, TRAF1, LYAR, ICOS, NKG7, TNFSF14, PLCG2, RPL19, EFHD2, STAT4, IL16, BIRC3, RPL13A, GGNBP2, CLSTN2, CRTAM, LGALS3, CD69, TMEM59, CD55, IKZF3, MAP4K4, JAK2, CD274

Column: mmc6.xlsx-Table_S5_-_Related_to_Fig_4-Unnamed_16
Genes (666): TBL1XR1, RBPJ, TNFAIP3, ELP1, S1PR1, CIITA, ABL1, IKZF1, ARHGAP18, NT5E, XBP1, LCP2, GZMH, TGFBR1, CYBB, MX2, OAS2, ILF3, PDCD1LG2, CASP10, PTPN22, IFIT1, CD74, LITAF, MAF, CD274, MAP4K4, IRF4, RAPGEF2, ATG12, GK, GOLIM4, ADAM12, PTGER4, SMAD5, PPP1R12B, C3, GRB2, CD28, PSMB9, SMC5, IFNG, ATG16L1, LDLRAP1, ITGAE, MBP, GNAQ, PTGER2, CARD16, CD276, TCF4, PSMD7, PCNP, LAIR1, HIF1A, MLLT3, IRAK3, CLU, SPRY1, ASXL2, IRF1, GNB1, CYSLTR2, TENT2, MMP3, KLF2, TBC1D4, MAP4K1, NR4A1, CBLB, NFKB2, MAP4K2, CSGALNACT1, LEF1, CDC42, CD99, P2RY8, BCL10, TRPM2, EGR1, CD81, BCL2, PRKCA, COX14, PLAAT4, LDAF1, ITK, ITPR1, FAM107A, TTPAL, MAPKAPK2, TMEM248, PLXDC1, CD34, PRKCB, IL2RA, MCL1, HLA-DRB1, ROR1, SLC2A1, PPM1B, ITGA1, TMA7, GBP1, CFD, TBX21, TAP2, TGFBR2, CCR8, BAX, IRF2, OASL, UQCR11, SPON2, TGFBR3, LILRB1, MALT1, IRF3, NAB1, C1QBP, FLT1, AGER, CLEC7A, CCDC141, KIF2C, RIPK2, MAP2K6, LILRA2, ITGAM, MX1, ZAP70, TNFRSF9, LAG3, BTBD9, PTPRC, IMPDH2, PTMA, NDUFA5, CD55, ING3, VPS54, FCGRT, SRGAP3, CCR5, GZMK, CCR4, TTC28, IFI16, COL6A3, TP53I11, STAT6, TP53, CD82, IRF5, HLA-DPB1, JAG2, MYC, GFOD1, NFKBIA, SKA2, IFIT3, TBP, NFATC1, PIGT, CTNNB1, NAA30, JAK3, ARHGDIB, STAT5B, H1-3, B2M, JAK1, CD244, MBD2, CUL9, SNRPD3, IL21R, EIF4E2, IL12RB2, CFH, SMAD7, BCL6, IRF8, RIPK1, NFATC2, CASP8, RBM34, PABPC1, NLRP3, PTPN6, KIN, MIF, SORL1, MEF2C, STAT1, SIRPG, HMGB1, LGALS3, IL10RA, CCR6, PECAM1, PSMB7, C1orf21, LCMT2, PLCB1, TNFSF8, IL4R, ENTPD1, IKBKB, MR1, RAC1, POFUT2, CD2, CD27, TMEM200A, PRKCD, TOP2A, GPI, HDAC4, NOTCH1, CD84, CD83, IL7R, TNF, PTGS1, MSH6, CD40LG, PIGR, NFATC3, CR1, HFE, HECTD2, ACTB, PLAC8, TNFSF9, DUSP4, MAPKAPK5, AHR, RUNX3, IL17RE, CFL1, G6PD, CD53, PARP1, HLA-C, CCND3, SIGIRR, PAG1, HSH2D, CDC50A, IL22RA2, RESF1, IL12RB1, CREB1, TCF7, RPL13A, LDLR, NFKB1, MS4A1, TRAF1, CFP, CASP1, NAMPT, RICTOR, ATM, PPP1CC, GALNT1, HSPA4, BHLHE40, LBR, IGF2R, FBL, ARL4C, TC2N, SLC7A5, ICAM2, FKBP5, MAX, SHC1, BID, CDC6, ITPRIPL1, KIT, CD6, NKG7, ANP32B, SOCS3, OAZ1, ITGAX, CXCR4, RAB27A, NOTCH2, TNFRSF14, STAT2, TGFBI, ELK1, ITGB1, TAP1, CDH5, ITGA2B, KLF13, INPP5F, TP53INP1, PDE4D, PTGFR, SELL, SLC9A7, SP4, SARAF, CD59, KLRK1, CD69, POLR1B, CD48, ATXN1, CCNDBP1, ICOSLG, PYCARD, EMP3, ITGA4, KLRB1, STX8, TMEM59, TGFB1, C1orf162, TMSB4X, SMAD3, AICDA, CD160, GPR155, IFNGR1, RASGRP2, KLRD1, CCR2, TAPBP, FCRL3, HLA-DRA, CD3D, STAT3, IFITM1, PTK2, CX3CR1, PTPN2, HLA-B, KCNJ2, SMIM14, LYST, TNFRSF13C, PLCG2, IRAK4, BCL2L11, KLRG1, TAGAP, CD4, PHLDA1, ID2, IKBKE, BIRC3, TRABD2A, SH2D1A, CACNA1A, CXCR3, LRP10, TNIP3, KIR3DL1, GNAS, BIN2, RHOA, GZMA, LILRB3, N4BP2, TIGIT, LCK, MEF2A, ICOS, MKNK1, TRAF3, H1-4, MIER1, DAXX, FAS, CCR7, COL5A1, PFN1, IL18RAP, TLR6, DPP4, TM9SF3, TYK2, ARID5B, RUNX1, KLRC1, LILRB5, EGR2, NFE2L2, TNFSF14, HLA-A, ANK3, CASP2, SKI, CHUK, PLOD1, CXCR6, TNFRSF1B, POLR2A, MAP3K1, CBX3, MAP3K5, ITGA5, FCGR2A, CTSS, SNRNP27, MSR1, CD44, SOX11, STRN, CD46, PLEK, GBP2, IL1RAP, NCAM1, PAX5, EDNRB, PTAFR, IFIH1, FYN, MAPK1, SBNO1, GGNBP2, GUSB, CCL5, SYK, SAMD3, BIRC2, TNFSF10, TLR7, ROCK2, RIC3, JAK2, UQCR10, F5, DGKH, IKZF2, FGFBP2, ALOX5, AFAP1L2, TRAF5, HLA-DPA1, COX6A1, TLR3, ZNF91, KLF6, SDC4, TNFAIP6, ITGAL, PSMB8, TOLLIP, SLAMF1, GATA3, IL6ST, PPIA, VDR, EFHD2, TGIF1, SUV39H2, DHRS7, RND3, CCL22, GLRX2, IL2RG, DOCK7, B3GAT1, ITGA6, CD36, IL32, MYD88, ABCF1, ANXA1, PAM, CASP3, WARS1, KLF3, WDR36, TLR4, CTSC, IL6R, NR3C1, KIAA1671, C4B, STK38, ARG2, MYO1B, GCNT4, TOX, NR4A2, IL1R1, SPRY2, LARS1, RGS1, CTLA4, TGFB3, IDO1, TFRC, GBP3, SATB1, FN1, STING1, CLSTN2, GNLY, PDCD2, ADRB2, PTGER3, RPS6KA5, SRPX2, NCF4, HLA-DQB1, SOCS1, TUBB, GUF1, HMGN1, BCL3, CD164, TNFSF4, HSPB1, IL15, CXCR2, CD96, FILIP1L, CR2, LMCD1, KCNQ3, ATG10, NR4A3, SLAMF6, LYAR, POU2F2, ETV1, FCRL6, CMKLR1, HLA-DQA1, PDGFA, IKBKG, USP10, TNFSF15, RPL13, NIBAN1, TRPS1, STAT4, YIPF4, CD3E, CD163, PRF1, ETS1, MYSM1, IFNAR1, ADA, NOS2, PSMC2, CDH6, GOLPH3, LTB4R, MAP3K9, CRADD, GPR183, MTREX, PBX3, JUND, IL19, EOMES, DIO2, CDKN1A, RAD51D, MAPK8, SLAMF7, CCL4, FAM234B, MAP3K7, LPXN, CD8B, UBE2L3, HMGB2, SCUBE1, CD52, BCAP31, FCAR, APP, UGP2, ZBTB16, CX3CL1, RPL19, GAPDH, SSRP1, ITGB2, CD47, SELPLG, GZMB, CDHR1, CEACAM1, NFKBIZ, CD247, TNFRSF11A, MAFG, DUSP6, USP1, PRKCH, ATG5, S1PR5, ZNF638, PRDM1, TRAF6, CISH, LAMP3, KLF4, PML, LIMK1, GBP5, GMFG, JTB, FOS, LTB, MEF2D, BST2, ATF2, MYBL1, RAF1, MKI67, KMT2A, CEBPD, IL16, ICAM3, IFNAR2, CRTAM, FCGR3A, JAZF1, TTBK1, C1R, IFIT2, FAM3C, SLC25A37, ADGRE5, ZEB1, SAMD9L, MME, ATG7, NCR1, TNFSF13B, IL2RB, ABCB1, EZR, GOLT1B, RTRAF, AKAP9, PSMB10, CD5, CXCR5, ELMOD1, ARSK, CCL11, RDH10, IKZF3, EGR3, JUN, CD8A, BTG1, IL23R, AKAP5

Column: mmc6.xlsx-Table_S5_-_Related_to_Fig_5-Unnamed_2; mmc6.xlsx-Table_S5_-_Related_to_Fig_6-Unnamed_2
Genes (659): CIITA, CDH6, ELMOD1, ATG5, DUSP6, N4BP2, NCF4, PIGR, PRKCH, TM9SF3, CHUK, CRADD, ANK3, B2M, TP53INP1, PPIA, FAM3C, CBLB, GLRX2, ANXA1, CFD, EOMES, BTBD9, ATG10, PSMB8, FAM107A, NFKB1, EMP3, CD82, RIPK2, BAX, MKNK1, HLA-DQB1, CTSC, POLR2A, TNFRSF14, CD3D, XBP1, PIGT, TAGAP, SOCS1, PRF1, JAZF1, ENTPD1, NR4A1, KLRG1, TCF7, TGFB3, HLA-DRB1, PLOD1, GUSB, PBX3, STAT3, CLEC7A, MIER1, JAK3, CLSTN2, GBP2, MS4A1, ATM, IRF4, ITGA4, SAMD9L, BCL6, NFATC1, BCL3, CASP2, SMC5, TRPM2, HLA-DPA1, HIF1A, ICAM3, RTRAF, CASP10, HFE, CTNNB1, LCP2, GRB2, MIF, PFN1, ABL1, CDC6, ROR1, LILRB3, GNAS, NR4A2, ELP1, TOX, RAC1, LYST, IL2RG, CD96, BIN2, C1R, EGR1, NR4A3, PTGS1, POU2F2, IL1RAP, GBP3, IL2RA, MAPKAPK5, KIAA1671, DAXX, NOS2, MAX, KLF13, TBC1D4, EZR, CTLA4, STAT4, NKG7, SLAMF6, PAG1, CD34, GZMK, WARS1, TNFRSF13C, CDH5, SCUBE1, CD81, CCR7, MAP4K2, COX6A1, LAG3, IL6ST, TLR4, ZAP70, IL12RB2, TBL1XR1, TTC28, PML, TCF4, CCR6, USP10, NFATC2, DGKH, PDCD1LG2, ELK1, NDUFA5, IL17RE, GBP1, CCL5, SPRY2, CD44, CDC42, SMAD3, SOCS3, SNRPD3, TNIP3, CD276, KIR3DL1, CXCR6, EIF4E2, NAA30, MTREX, MAP2K4, RAF1, ICOS, NFATC3, ROCK2, TNFAIP6, STK38, TNFSF4, ETS1, RPL19, MEF2C, TGFB1, IFI16, TNFSF14, LDLRAP1, RAPGEF2, SMIM14, FGFBP2, RIPK1, LDAF1, FOS, IRF8, GGNBP2, HLA-C, ADGRE5, FAM234B, RBM34, CXCR2, DPP4, ITGB1, LDLR, CSGALNACT1, IKZF3, SAMD3, CD53, EGR2, TGFBR3, CD8B, MYO1B, RAB27A, PCNP, SKA2, GNB1, LGALS3, ASXL2, WDR36, ATG12, CD99, KLRK1, GFOD1, SUV39H2, RND3, PTMA, HDAC4, MAFG, MMP3, SMAD7, TBX21, GZMB, ITGA5, B3GAT1, IRAK3, UQCR11, P2RY8, CD47, TC2N, OAS2, KLF6, SATB1, CTSS, SMAD5, CD4, ADRB2, TNF, APP, MAP3K7, KMT2A, LTB, TGFBR2, MME, PTGFR, IRF3, PTPN2, RHOA, CXCR5, MCL1, TNFRSF9, TRAF5, IL2RB, HSPB1, CD46, PLEK, CD40LG, DIO2, MBP, CDC50A, ITGAX, MX2, IFIT3, CX3CL1, IL7R, KLRB1, BCAP31, FCGRT, STX8, PPP1R12B, CD244, PTK2, RASGRP2, RBPJ, PYCARD, IDO1, PRKCB, CEBPD, CD52, CREB1, BTG1, GNLY, GK, GPR155, FCRL6, KLF4, SNRNP27, PSMB10, SP4, ZNF91, CCND3, SOX11, KCNQ3, TNFSF15, SELL, PTGER4, CX3CR1, ARL4C, C3, ARID5B, SSRP1, SDC4, MYD88, TNFRSF11A, FAS, CCL22, BIRC2, PLCG2, IL22RA2, H1-3, HECTD2, CD274, NFKB2, NR3C1, HLA-DQA1, PARP1, BCL10, FCGR2A, CRTAM, CLU, UQCR10, CD55, AKAP9, HLA-B, RICTOR, STRN, SIRPG, TP53, CCDC141, LILRB5, IL21R, ILF3, NIBAN1, TRPS1, UGP2, EDNRB, NCR1, LILRB1, H1-4, AKAP5, ATG7, RAD51D, TP53I11, SBNO1, C4B, NFKBIA, IKBKG, IGF2R, NOTCH2, IL19, CASP1, LAIR1, IMPDH2, ITPRIPL1, KLRC1, LARS1, MSH6, KLF3, GPR183, SORL1, MAPK1, CISH, ADA, PHLDA1, LTB4R, MAP3K1, ITGAM, LEF1, IKZF2, PSMC2, MYC, GOLPH3, PLXDC1, LIMK1, KCNJ2, HSH2D, C1orf162, BCL2L11, SPON2, TNFAIP3, PRDM1, IKZF1, LMCD1, MLLT3, IL10RA, CD84, NFKBIZ, SKI, HMGN1, BCL2, MAP2K6, PDGFA, C1orf21, COX14, ING3, ARSK, G6PD, ETV1, FYN, OAZ1, BID, BST2, IL32, CD5, ZEB1, SRGAP3, AFAP1L2, RDH10, PSMB7, POLR1B, FKBP5, PAM, OASL, CD163, ZNF638, TNFSF10, CDKN1A, CCR2, MAPKAPK2, ACTB, CCR5, PDCD2, CD83, PPM1B, IL16, ARHGDIB, GOLIM4, TNFSF13B, PTPN6, CD74, INPP5F, MAF, RUNX1, STAT6, PRKCD, MEF2D, IKBKB, KLRD1, CFP, MKI67, JAK2, IFNAR1, IFIT1, IL23R, ARHGAP18, ATF2, S1PR1, CD59, PLAC8, CD6, HLA-DRA, SLAMF1, TLR3, MBD2, MAP3K5, GBP5, KIN, TOP2A, CUL9, COL5A1, TOLLIP, GOLT1B, GZMA, SLC7A5, IKBKE, TMEM200A, DHRS7, TFRC, PECAM1, STING1, TLR7, NAB1, MAPK8, SIGIRR, ICOSLG, LITAF, GATA3, PTGER3, CMKLR1, CD27, FBL, TUBB, IFIH1, RIC3, FLT1, TNFRSF1B, F5, RPL13, MAP4K4, LPXN, TRABD2A, TNFSF8, AICDA, PTGER2, C1QBP, CD48, SLC9A7, IL6R, LAMP3, CR1, TGFBI, CACNA1A, GCNT4, TAP2, ITGA1, NCAM1, SRPX2, PTPN22, RPS6KA5, GZMH, DOCK7, PRKCA, LYAR, FILIP1L, RUNX3, IRF2, EFHD2, ATXN1, SYK, IFNAR2, ITGA2B, FCGR3A, SLC25A37, TTPAL, VPS54, CASP8, ZBTB16, PTPRC, MYSM1, CASP3, GAPDH, CD36, LRP10, CD8A, GALNT1, KLF2, IL4R, MEF2A, TYK2, S1PR5, TIGIT, MAP3K9, PABPC1, CD247, HLA-A, LCK, SH2D1A, TNFSF9, IFIT2, CD3E, HSPA4, RESF1, FCRL3, ITGAE, TMEM248, CDHR1, IFNG, IL1R1, NOTCH1, ABCB1, NLRP3, CCR4, JTB, STAT2, TGIF1, TENT2, HMGB2, DUSP4, JUND, CD160, USP1, TRAF3, KIF2C, PSMD7, TRAF6, SELPLG, SLAMF7, PTAFR, CCR8, CD69, LCMT2, CD164, MSR1, TMA7, POFUT2, ATG16L1, CEACAM1, MAP4K1, CCL4, TBP, NT5E, TRAF1, CXCR4, IFNGR1, TAPBP, NAMPT, MR1, STAT5B, BIRC3, MALT1, TMEM59, UBE2L3, ITK, TGFBR1, ICAM2, BHLHE40, MYBL1, IL18RAP, CR2, ALOX5, IL15, TAP1, ITGAL, TTBK1, PSMB9, VDR, GUF1, IRF1, ADAM12, JAG2, SHC1, SLC2A1, GNAQ, PAX5, MX1, CYBB, CFL1, CCL11, IRF5, IRAK4, JAK1, PPP1CC, LILRA2, GPI, YIPF4, NFE2L2, RGS1, TMSB4X, GMFG, CCNDBP1, HLA-DPB1, CFH, PDE4D, IFITM1, AHR, SARAF, LBR, JUN, RPL13A, HMGB1, IL12RB1, CD2, CBX3, CXCR3, STAT1, ITGB2, ITGA6, ANP32B, CD28, SPRY1, ITPR1, EGR3, CARD16, ABCF1, PLAAT4, ID2, ARG2

Column: mmc6.xlsx-Table_S5_-_Related_to_Fig_5-Unnamed_9
Genes (665): IL6ST, PAG1, GOLT1B, PLCB1, LBR, GPR183, NFKB2, EZR, TMEM59, TOLLIP, HMGN1, BCL2, LGALS3, ATG5, ELMOD1, SMAD5, TGFBR2, NFATC3, KIR3DL1, NR4A2, BIRC3, RICTOR, TTBK1, POFUT2, TNFRSF1B, SELPLG, MSR1, NCAM1, PCNP, ITPR1, TM9SF3, H1-4, TC2N, ADGRE5, IKZF2, TBP, LILRB1, KLRB1, SORL1, CFL1, ADA, RIPK2, SELL, OASL, SARAF, STAT5B, UBE2L3, CMKLR1, CFH, RUNX1, CDKN1A, MX2, SYK, LARS1, DUSP6, TRPM2, MKI67, RESF1, CR2, HLA-A, SKI, CD28, CD2, TGFBR3, BCAP31, IFIH1, B3GAT1, TAP1, COL5A1, PSMB8, TNFSF14, MIF, GBP3, IFITM1, IKZF3, HDAC4, CBLB, ROCK2, IL1RAP, TBC1D4, MAFG, PDE4D, LAG3, ITGB1, NCF4, RND3, BCL10, POLR2A, CDC42, RDH10, GBP2, ARHGDIB, SH2D1A, SDC4, FCGRT, SLAMF1, MAP4K4, CD59, PIGR, CASP1, TRAF5, MAP4K2, TLR7, NR3C1, LTB4R, ANK3, PRKCD, ITGAX, CDH6, ATG12, IFNG, DUSP4, KLF13, RPL19, HMGB2, PTPN6, LAIR1, CD36, IRF2, IGF2R, GNAS, JUN, ITPRIPL1, CDC6, TGFBI, C3, IRF5, CD247, CD81, TNFAIP6, PPP1R12B, PPM1B, POU2F2, GAPDH, SIRPG, SMAD3, CD160, TGFB1, IL18RAP, CYBB, HFE, CD276, ZNF638, KLF4, RAD51D, CD8B, PRF1, CD96, RBPJ, GZMA, NT5E, G6PD, RIC3, DOCK7, KIAA1671, CLEC7A, UQCR10, ARG2, ADAM12, IKZF1, FAM234B, HSPA4, SPRY2, AFAP1L2, KLF2, TNFSF9, PDGFA, PSMB9, TRPS1, TCF7, MKNK1, CCR4, NAA30, IRF3, SPRY1, GNAQ, MYBL1, TAP2, MAP3K5, MEF2A, IL21R, PTAFR, CRTAM, NFATC2, LRP10, TOP2A, CD55, LEF1, CCNDBP1, NKG7, TNFRSF9, RTRAF, CX3CL1, SLAMF6, STAT6, OAS2, YIPF4, ICAM3, FCRL6, COX6A1, ITGA1, PLXDC1, PLOD1, PPIA, NFKB1, ASXL2, JTB, NAMPT, PFN1, TTC28, GALNT1, ALOX5, CD53, ITGAM, FN1, SBNO1, KLRG1, SNRNP27, CEACAM1, PDCD2, CD27, PLCG2, ABCB1, CD52, LCK, CBX3, LILRB3, AKAP5, TLR6, TP53I11, KLF3, MBD2, PRKCA, RAF1, GFOD1, CD83, ELP1, GZMH, PPP1CC, NR4A1, EGR2, MEF2C, SLC25A37, PRDM1, CEBPD, SRPX2, IFIT3, BCL3, PTMA, NAB1, MAP3K9, IFI16, COX14, JAK2, DAXX, CD164, TNFSF15, MEF2D, KLRK1, CD274, TNFRSF11A, PTGER2, TGFBR1, ETV1, ID2, FAS, IL17RE, TRAF1, GCNT4, GBP5, RGS1, LIMK1, GUSB, ARID5B, RPS6KA5, DGKH, CFD, JAZF1, OAZ1, ATXN1, LYST, PECAM1, ENTPD1, TMSB4X, USP1, PDCD1LG2, SP4, CCR2, TGFB3, AGER, CCR5, CCL11, MYC, KIF2C, TP53INP1, PLAAT4, ZAP70, IMPDH2, LPXN, CLSTN2, STAT4, DPP4, PSMB7, FAM107A, MTREX, BHLHE40, TNFSF4, PBX3, IRAK4, ABL1, CSGALNACT1, FBL, C4B, IL12RB1, IL10RA, LCMT2, IL12RB2, PTPN2, HLA-DPA1, FCRL3, CD74, CHUK, CACNA1A, HSPB1, GLRX2, SAMD3, GNLY, HMGB1, PYCARD, UQCR11, GGNBP2, TAGAP, ITGA2B, KLRD1, PTGFR, CYSLTR2, PRKCH, MAP4K1, IL22RA2, MAP3K1, IFNAR1, STING1, GMFG, CISH, SLAMF7, CCR7, JAK3, ING3, CD3D, BAX, LCP2, BTBD9, MX1, IL16, SOCS1, STAT2, POLR1B, CR1, HLA-DQA1, RIPK1, NCR1, UGP2, HLA-DRB1, JAK1, IL19, IFIT1, ATM, ITGAE, TFRC, CLU, ITGA5, PRKCB, SPON2, PTGS1, MAPKAPK2, STAT3, PABPC1, SOX11, IL2RA, DHRS7, TNFSF8, IKBKG, ABCF1, BID, CCL4, CD8A, LILRA2, SIGIRR, HECTD2, PTGER4, FKBP5, PIGT, TNFSF13B, CTSC, GK, ZEB1, ANP32B, HLA-DPB1, LDLR, CTNNB1, MAF, GOLPH3, CD46, SKA2, RBM34, PSMD7, MAP2K4, ATG7, SLC9A7, HLA-C, IL6R, GBP1, VPS54, TAPBP, GUF1, EMP3, GNB1, AICDA, MS4A1, KCNJ2, ATG10, MAPK8, FCGR3A, MAP2K6, CTLA4, GZMK, CD34, TNIP3, NFATC1, CX3CR1, RHOA, BCL6, LYAR, MAP3K7, IKBKE, SCUBE1, MBP, SAMD9L, IKBKB, CD163, MAPKAPK5, CD44, CXCR5, IRF4, IFNAR2, TRABD2A, PAM, SMIM14, PHLDA1, PTK2, ROR1, CCND3, H1-3, CD69, MAPK1, GZMB, TBX21, TBL1XR1, CDH5, TTPAL, CRADD, GPI, CARD16, PLAC8, TRAF3, NLRP3, C1orf162, CD82, IDO1, ITGB2, TYK2, IFNGR1, SMAD7, FAM3C, JUND, CD244, GOLIM4, STAT1, CXCR3, CASP10, USP10, C1orf21, B2M, ITGA4, ARHGAP18, CD4, CCR6, ELK1, CCL5, BTG1, ADRB2, P2RY8, CD48, FCGR2A, TUBB, EGR1, IRAK3, PLEK, CCR8, MCL1, MSH6, CD3E, GPR155, HIF1A, CD99, CD40LG, ACTB, FOS, TCF4, NDUFA5, MME, TNF, HLA-B, FGFBP2, TMEM248, EFHD2, MAX, TNFSF10, IL4R, LITAF, LAMP3, FILIP1L, EOMES, SMC5, IL23R, DIO2, CD47, MYD88, CXCR2, NR4A3, ZNF91, MALT1, RAC1, RPL13, FCAR, TNFRSF14, BIRC2, IFIT2, RAB27A, S1PR5, CXCR4, KCNQ3, ANXA1, CXCR6, MYSM1, KLF6, CTSS, HLA-DQB1, NIBAN1, PTPRC, ITK, PAX5, APP, RPL13A, MMP3, HLA-DRA, PARP1, NFKBIZ, ETS1, ATG16L1, NFKBIA, RAPGEF2, NOS2, IRF1, BST2, TMA7, N4BP2, CIITA, VDR, KLRC1, ARL4C, SLC7A5, STX8, KIT, ICOS, TMEM200A, ATF2, IL32, IL2RB, C1QBP, CCDC141, LTB, MR1, SUV39H2, HSH2D, ARSK, LDAF1, CD84, PML, SATB1, TNFRSF13C, FYN, ILF3, ICOSLG, CASP8, ICAM2, PTGER3, KIN, CASP2, CASP3, GATA3, NFE2L2, TNFAIP3, KMT2A, WDR36, CCL22, ZBTB16, RASGRP2, IL15, LMCD1, XBP1, RUNX3, PTPN22, CDHR1, CD6, PSMC2, S1PR1, PSMB10, SRGAP3, EIF4E2, STRN, CUL9, F5, SNRPD3, NOTCH1, SOCS3, ITGAL, TENT2, IL1R1, WARS1, AHR, BCL2L11, CREB1, CDC50A, BIN2, IL2RG, GRB2, MYO1B, LDLRAP1, SHC1, MLLT3, TIGIT, NOTCH2, TGIF1, INPP5F, MIER1, SLC2A1, COL6A3, CD5, JAG2, STK38, EDNRB, AKAP9, TOX, TRAF6, EGR3, TLR3, TLR4, ITGA6, C1R, SSRP1, IL7R, IRF8, FLT1, TP53

Column: mmc6.xlsx-Table_S5_-_Related_to_Fig_5-Unnamed_16; mmc6.xlsx-Table_S5_-_Related_to_Fig_6-Unnamed_16
Genes (650): STAT2, SOCS1, CX3CR1, SMAD5, IFI16, MKI67, ITGB2, CD244, MSR1, ADA, ATXN1, S1PR5, KLF4, TP53I11, SKA2, ILF3, IKZF3, KCNQ3, ACTB, GOLIM4, SPON2, SHC1, HLA-DQA1, MBP, BCL2, NOS2, LDLR, SUV39H2, UBE2L3, JUN, CXCR4, FAM3C, LTB, TP53, IL4R, RPS6KA5, BHLHE40, IL19, SOCS3, TLR4, IL6ST, JUND, SH2D1A, NFKBIA, MAP3K1, ENTPD1, GFOD1, MAP4K2, COX14, POLR1B, TRAF5, CD52, CR1, IFIT2, CCR2, TAP2, IRF3, TNFRSF13C, PHLDA1, MAPK1, GBP1, ARL4C, IFIH1, RAC1, FCAR, CCR6, CASP1, TNFRSF14, CXCR5, GGNBP2, IRF5, RTRAF, IRF2, ATG7, KLRD1, IMPDH2, CD55, CD44, MAP3K5, IL2RB, CDC50A, TLR3, RND3, TRABD2A, ELK1, CD3E, IRAK3, PYCARD, GNB1, CFD, ABCB1, YIPF4, KIAA1671, CFH, STRN, NFKBIZ, TTPAL, CASP10, MAF, MAP3K7, PCNP, KLF6, PTAFR, TYK2, ITK, TIGIT, TGIF1, NAMPT, CD82, AFAP1L2, DUSP4, NFE2L2, SNRNP27, AKAP5, C4B, COL5A1, FCGR3A, USP10, FOS, IFNG, TCF7, SAMD9L, SMAD7, ZBTB16, C1R, CCL5, BST2, BCL10, TRPS1, AGER, FBL, TAPBP, KLRC1, CDC42, CARD16, MEF2A, NR4A2, KIR3DL1, RIPK2, HLA-DQB1, CD53, IRF8, ICOSLG, CD27, ZNF91, ATG5, IFNAR1, TP53INP1, RAF1, TNF, CCNDBP1, CTNNB1, GMFG, TRAF6, GNAQ, TAP1, LILRB5, UGP2, CCL11, GBP3, RPL13, GBP5, APP, PLAAT4, PPM1B, TMA7, MYD88, NR3C1, HMGB1, ROR1, NDUFA5, GATA3, GZMA, ITGA2B, LAIR1, TNFSF9, ITGA5, NFATC3, DAXX, CD2, PRF1, CASP8, PTPRC, MYBL1, KLRK1, KIN, CEACAM1, FLT1, PARP1, ARG2, TGFBR1, IL32, TGFBR2, PLAC8, XBP1, ETS1, LPXN, CD4, TOLLIP, IL6R, NCAM1, ITGB1, SMC5, CLEC7A, MYO1B, LCMT2, MTREX, RESF1, H1-4, MAPK8, LAMP3, CXCR2, BIRC3, TNFRSF9, ZEB1, EOMES, PRKCH, TNFSF15, CCR5, NFATC1, BAX, LMCD1, ARSK, DGKH, CDKN1A, ZAP70, IL21R, TRAF1, NT5E, TLR6, SELL, SORL1, IL7R, MX1, OAS2, UQCR10, IL1R1, MAP4K4, P2RY8, SPRY1, RAD51D, TNIP3, IFITM1, MBD2, PRDM1, CCND3, CDHR1, H1-3, CD5, WDR36, KIF2C, ANP32B, KLF3, IL15, GUF1, FAM234B, SLC25A37, CXCR6, NOTCH1, ATG16L1, TCF4, GUSB, OASL, CD59, ATG10, PAG1, STAT3, ID2, GNLY, RIC3, GPR183, CCR7, KLF2, GPI, TAGAP, CD81, LDAF1, EZR, KLF13, SELPLG, AICDA, TGFB3, FAS, CD34, VDR, AKAP9, IFNGR1, IKBKE, HLA-A, MSH6, JAK1, TBC1D4, KCNJ2, BCL2L11, EFHD2, RBM34, C1orf162, ABL1, CTSS, IDO1, MKNK1, PDGFA, EGR1, IRF1, SARAF, PIGT, IKZF2, HDAC4, NR4A1, B3GAT1, ITGAM, CD28, LILRB1, ITGAX, CASP2, PSMB8, ADAM12, PSMB10, LGALS3, RAB27A, CD160, PSMD7, CXCR3, CMKLR1, NFATC2, TBL1XR1, S1PR1, LILRB3, SOX11, PTGER2, CCL4, TC2N, CEBPD, PDCD2, BIN2, PRKCB, PLEK, MAX, CSGALNACT1, ASXL2, NR4A3, STAT1, ROCK2, SRGAP3, RASGRP2, ICOS, MALT1, PLOD1, PTPN22, TLR7, CD276, POFUT2, MAP2K4, IL18RAP, ARHGDIB, FGFBP2, TENT2, TGFBI, BCL3, CBX3, FKBP5, LTB4R, CD274, PTPN2, LYST, GZMH, EGR3, VPS54, ITPRIPL1, AHR, NAA30, SATB1, HFE, SBNO1, CCL22, LILRA2, STAT6, JTB, ADGRE5, WARS1, CISH, IKZF1, FCGRT, GOLPH3, STAT5B, PML, MCL1, SP4, PTMA, NCR1, N4BP2, ANXA1, SYK, HSH2D, DPP4, RAPGEF2, DOCK7, HECTD2, CRTAM, CX3CL1, FAM107A, LAG3, TUBB, FYN, CTLA4, TMEM59, MEF2D, ITGA4, SLC9A7, SLAMF7, PDE4D, TGFB1, ING3, ELP1, ITGAE, RPL19, PTGER4, F5, GZMB, BTBD9, PSMB9, DHRS7, SIRPG, LIMK1, SLAMF1, G6PD, NKG7, NAB1, RIPK1, JAK2, FN1, GPR155, ITGA1, FILIP1L, MIF, SKI, B2M, EIF4E2, GAPDH, GRB2, MS4A1, ITGAL, CD96, MYSM1, HLA-DRB1, RDH10, SCUBE1, LRP10, PRKCA, KLRB1, PPP1CC, ARID5B, PTK2, ARHGAP18, TNFSF14, CDH5, CCR8, TNFSF13B, PRKCD, CIITA, TMEM248, MYC, CD6, ALOX5, TNFSF10, UQCR11, PLXDC1, CD47, COL6A3, IGF2R, CD46, IL2RA, MAPKAPK2, BIRC2, NOTCH2, CD99, CFL1, MMP3, CCDC141, PLCB1, POLR2A, PSMC2, CDC6, CD69, PBX3, TOX, CYSLTR2, RBPJ, CD40LG, KMT2A, MR1, MAP2K6, ETV1, CR2, IL22RA2, POU2F2, ATF2, KLRG1, PTGER3, PDCD1LG2, MAP3K9, C1QBP, TTBK1, TBP, IKBKB, PTGS1, TM9SF3, RGS1, TOP2A, ITPR1, GLRX2, NCF4, RUNX1, MAPKAPK5, PAM, NIBAN1, GOLT1B, CBLB, TNFRSF11A, OAZ1, CD74, TFRC, MME, ITGA6, JAG2, CD247, TNFSF8, MAP4K1, PPIA, ANK3, ADRB2, STK38, MEF2C, SRPX2, RICTOR, JAK3, CD83, SLC7A5, RUNX3, RHOA, BID, C3, TMSB4X, CD84, CACNA1A, CD48, CD3D, FCRL3, PFN1, LITAF, NLRP3, ABCF1, SLAMF6, CD8B, PIGR, SAMD3, EGR2, JAZF1, TTC28, HLA-B, BCAP31, PAX5, GK, STAT4, TMEM200A, ATM, SMIM14, LCK, BCL6, IFNAR2, LBR, TGFBR3, IL2RG, HSPB1, USP1, CD164, LARS1, MAFG, CLU, PPP1R12B, IFIT1, IL23R, PLCG2, IL16, CCR4, CD36, LEF1, SDC4, ICAM2, COX6A1, PABPC1, TNFAIP6, EMP3, CRADD, IL1RAP, CD8A, HLA-DPB1, NFKB1, IL12RB1, MLLT3, SIGIRR, IRAK4, IRF4, INPP5F, TNFAIP3, PSMB7, RPL13A, SPRY2, TNFRSF1B, GNAS, LCP2, FCGR2A, CTSC, PTGFR, GZMK, ELMOD1, CHUK, GCNT4, CDH6, BTG1, LYAR, TRPM2, SNRPD3, CREB1, TRAF3, CUL9, EDNRB, DIO2, MIER1, HIF1A, SMAD3, MX2, IL10RA, IFIT3, ICAM3, CFP, DUSP6, HMGN1, HLA-C, CYBB, STING1, CLSTN2, C1orf21, GALNT1, FCRL6, PECAM1, ZNF638, SLC2A1, ATG12, HSPA4

Column: mmc6.xlsx-Table_S5_-_Related_to_Fig_6-Unnamed_9
Genes (664): GUSB, PRKCA, SCUBE1, MYD88, NIBAN1, FKBP5, TOLLIP, GNAS, PPP1R12B, CR1, GMFG, CD53, IFIT2, ITK, TNIP3, SPRY1, BTG1, IL21R, EDNRB, CASP10, COX6A1, RIPK2, IL23R, RAB27A, NR4A2, OAZ1, TNFRSF11A, TRAF1, TNFSF13B, GPR155, CFL1, KIR3DL1, POFUT2, MYO1B, TUBB, CD40LG, PTGS1, TTBK1, ITGA1, SRPX2, PABPC1, CD52, PSMB9, IL16, RUNX1, TNFRSF1B, CD36, TNFRSF9, FAM234B, ITGAX, MR1, COL6A3, TGFB1, KMT2A, HSH2D, NDUFA5, CXCR6, ARHGDIB, CD81, IGF2R, C1R, IL17RE, CD276, GALNT1, FCGR2A, TNFSF9, RHOA, OASL, CXCR4, GBP2, SKA2, ARL4C, TTPAL, LAMP3, PFN1, PTAFR, TLR4, AICDA, KLF6, CD27, MAPK8, JAZF1, SSRP1, MLLT3, NFATC2, ILF3, MALT1, NCAM1, ING3, PYCARD, TRAF6, P2RY8, STAT3, CXCR3, C1QBP, MAP3K7, PPIA, DAXX, KLF3, CCR2, MAFG, CD47, TTC28, VPS54, SMC5, ARG2, INPP5F, SPON2, EZR, CD69, HLA-DQA1, PLEK, VDR, GOLIM4, NOS2, CCL4, CD46, SELPLG, PSMB10, NFKBIZ, TRPS1, ROCK2, CD74, POLR1B, CCND3, ATG12, CLSTN2, SOCS3, GRB2, SOX11, UBE2L3, CCDC141, FCAR, TBC1D4, TAP2, SATB1, PTPN6, PTGFR, HLA-C, BTBD9, LARS1, CDC50A, LPXN, PLXDC1, BCL10, MTREX, CFH, FGFBP2, PPP1CC, SLAMF1, IFNGR1, NCF4, HDAC4, RPS6KA5, ABL1, FOS, POLR2A, SKI, CD59, ICAM3, CD3D, MSH6, S1PR5, KCNJ2, NFKB2, TMSB4X, IL22RA2, KCNQ3, FAM3C, ALOX5, PRKCB, CTSC, CD84, STRN, IL12RB2, STING1, CASP3, FAS, PPM1B, TNFAIP3, MBD2, LGALS3, NAMPT, JTB, CACNA1A, MKNK1, IFNAR2, IRF2, KLF4, PCNP, LITAF, MAPKAPK5, TBP, LILRA2, LYAR, PLOD1, CARD16, CD99, IFI16, MS4A1, BCL6, EGR2, CDKN1A, PRKCH, NFATC3, LMCD1, TP53, TYK2, STX8, WARS1, CTLA4, FYN, HLA-DRB1, APP, ICAM2, CCR7, TGFBR1, NFATC1, PRDM1, BCL2L11, IL10RA, PTPN2, LEF1, OAS2, TAGAP, CLEC7A, RAC1, CD164, MAX, TNFSF14, TNFAIP6, MX1, TNFSF15, GPR183, CX3CL1, STAT1, C1orf162, BIRC2, CXCR5, HSPB1, POU2F2, IKZF1, CDH6, SMIM14, HSPA4, PRF1, FILIP1L, TP53INP1, TCF4, S1PR1, CXCR2, AFAP1L2, IL7R, RUNX3, PML, CD4, LTB4R, DUSP6, TENT2, EIF4E2, KLRD1, TBX21, SH2D1A, USP10, RBPJ, KLRC1, RPL13, CCNDBP1, PSMC2, PBX3, GGNBP2, CRADD, PLAC8, C3, NLRP3, ICOS, STAT6, ETS1, CD247, HLA-DPA1, SBNO1, AGER, CCR6, TMEM59, CD48, BCAP31, KLF13, SORL1, AKAP9, JAG2, TOX, YIPF4, CDH5, TLR6, KLF2, DUSP4, ABCF1, TBL1XR1, LDLR, IMPDH2, HMGN1, LDLRAP1, DOCK7, FBL, JUND, GAPDH, NR4A3, TRAF5, GNLY, CD163, HLA-DQB1, SRGAP3, PTMA, CRTAM, IRF1, FN1, IRF4, JAK3, IL12RB1, SYK, ITGB2, STAT5B, SLAMF6, CD6, G6PD, CD2, IRAK4, GNB1, COL5A1, SNRPD3, GBP3, ZAP70, CD160, CX3CR1, RPL13A, ITGA4, IFIT1, IKBKG, KIF2C, CCL5, CD83, DGKH, GPI, IFIH1, CDC6, SMAD7, BAX, SARAF, PTGER2, PLCB1, GZMA, MKI67, PHLDA1, IL19, LAG3, ITPR1, CREB1, MAP4K1, ASXL2, MIF, MAP3K1, CD8B, IRAK3, CCR5, STAT4, ZNF91, UGP2, F5, SPRY2, LDAF1, TNFRSF14, NOTCH2, CD34, TM9SF3, ATXN1, TMA7, IL4R, MBP, ABCB1, CD8A, PSMD7, RAF1, HMGB2, GBP5, LRP10, MSR1, H1-3, ANP32B, GK, EMP3, SUV39H2, TOP2A, STK38, ITGAM, TMEM248, CIITA, JAK1, STAT2, MAP4K4, CEBPD, MAF, ZBTB16, CDHR1, IRF5, RDH10, MME, LYST, SP4, PAG1, MAPKAPK2, IL1R1, PECAM1, RGS1, SDC4, C1orf21, ANXA1, RBM34, B3GAT1, ROR1, SMAD5, MAP3K9, GFOD1, GOLT1B, KLRG1, IL6ST, CDC42, PDCD1LG2, SLAMF7, TGIF1, PAM, ARHGAP18, CD96, CCR4, IL6R, N4BP2, RESF1, TP53I11, ELP1, CASP1, CD3E, PTK2, NOTCH1, NAA30, HLA-DPB1, KIAA1671, ITGAL, BID, GNAQ, TRPM2, EFHD2, HLA-A, PLCG2, CLU, MMP3, TC2N, RTRAF, IL15, ZNF638, GATA3, NR3C1, UQCR11, ITGA2B, SLC9A7, TNFSF4, H1-4, CBLB, CD44, TMEM200A, ENTPD1, KIT, NFKB1, ATG5, DPP4, CCL22, FCRL3, PTGER4, NFE2L2, GZMH, MEF2D, ETV1, ATG7, PTPN22, TGFBI, ARSK, LAIR1, CCL11, LILRB3, ITGA5, LCP2, CD5, DHRS7, SLC7A5, ATG10, MYSM1, FAM107A, IL32, ANK3, SHC1, SLC25A37, CR2, ATF2, RICTOR, FCGR3A, PIGT, UQCR10, BIN2, AKAP5, CEACAM1, PSMB8, TNFSF10, ATG16L1, LCK, RASGRP2, SMAD3, PDE4D, ADGRE5, RPL19, TLR3, CASP2, RIC3, HIF1A, EGR1, ACTB, LILRB1, IL2RG, TLR7, ADA, RIPK1, ZEB1, HLA-B, BIRC3, MYBL1, IFITM1, PIGR, CYBB, JUN, XBP1, IL2RA, CD82, KLRB1, MCL1, RAPGEF2, ELMOD1, PTPRC, B2M, LIMK1, PTGER3, RND3, HECTD2, SIGIRR, CD28, MAPK1, IL2RB, HLA-DRA, MAP2K6, GOLPH3, CTSS, USP1, CTNNB1, GBP1, CD55, CISH, RAD51D, LBR, ADAM12, MIER1, MAP2K4, GZMK, IKBKB, ID2, NCR1, IL18RAP, BST2, ATM, CD244, LTB, FLT1, PRKCD, COX14, IKZF2, IFNG, AHR, NFKBIA, MAP4K2, ITGA6, GUF1, GZMB, MYC, TRAF3, ELK1, IRF3, CSGALNACT1, IKBKE, CMKLR1, TGFBR3, SAMD3, SELL, KIN, TNFRSF13C, TGFB3, WDR36, ITGAE, CUL9, EGR3, CCR8, KLRK1, PLAAT4, TNFSF8, SOCS1, IDO1, FCRL6, MAP3K5, CHUK, IKZF3, IL1RAP, SAMD9L, BCL3, IRF8, GCNT4, SLC2A1, TCF7, DIO2, BCL2, ITGB1, TFRC, BHLHE40, SIRPG, PARP1, CFD, CD274, TAPBP, NT5E, NAB1, GLRX2, IFIT3, CYSLTR2, MX2, EOMES, NKG7, PAX5, HMGB1, IFNAR1, TGFBR2, C4B, MEF2A, TRABD2A, TAP1, PDGFA, FCGRT, LCMT2, CBX3, SNRNP27, ICOSLG, ADRB2, PSMB7, JAK2, ITPRIPL1, ARID5B, HFE, NR4A1, PDCD2, CASP8, MEF2C, TNF
